Paper: PMC12780246
Source: Rummagene, which extracts columns of genes from supplementary tables. Genes are given as human symbols even where the study used another organism, and not in the table's order.

Column: 41598_2025_30153_MOESM1_ESM.docx-0-PRKN
Genes (281): ABCD3 ABCE1 ACIN1 ACTB AKT1 ALB ALDH2 AMBRA1 AMFR ARFIP2 ARMCX3 ATAD3A ATAD3B ATG12 ATG13 ATG14 ATG16L1 ATG4A ATG4B ATG4C ATG4D ATG5 ATG7 ATG9A ATM ATP1B1 ATP5IF1 ATP6V1A BAG5 BAG6 BCAS3 BCL2 BCL2L1 BCL2L13 BECN1 BNIP3 BNIP3L CALCOCO2 CANX CCT2 CDC37 CERS1 CHAF1B CHCHD3 CHUK CISD1 CISD2 CLEC16A CLINT1 CNOT4 CRNKL1 CSNK2A1 CSNK2A2 CSNK2B CTPS1 CTTN CUL1 CYP51A1 DELE1 DNM1L DSP EEF1A1 EIF2AK1 EIF2B1 EIF2S1 FADS2 FAF2 FANCC FASN FBXL4 FBXO7 FBXW7 FIS1 FKBP8 FOXO3 FUNDC1 FXR2 GABARAP GABARAPL1 GABARAPL2 GAPDH GBA1 GDI2 GLS GPX4 GSK3A HDAC6 HIF1A HK1 HK2 HSP90AA1 HSP90AB1 HSPA1A HSPA4 HSPA5 HSPA8 HSPA9 HSPB1 HSPD1 HTRA2 HTT HUWE1 IDH2 IMMT IRGM KRT15 LDHA LMAN1 LONP1 LRBA LRPPRC LRRK2 MAP1LC3A MAP1LC3B MAP1LC3B2 MAP1LC3C MAP2K1 MAP2K2 MAP2K7 MAPK1 MAPK14 MAPK9 MARCHF5 MAVS MDH1 MFF MFN1 MFN2 MIEF1 MIF MON1A MON2 MRPL37 MRPS2 MTARC2 MTERF3 MTOR MTPAP MTX1 MTX2 MUL1 NBR1 NDUFV1 NFE2L2 NIPSNAP1 NIPSNAP2 NLRP3 NOD2 NUP93 OCIAD1 OGT OPA1 OPTN PAICS PARL PARP1 PDHA1 PDIA6 PDK1 PEDS1-UBE2V1 PELO PEX13 PFKP PGAM5 PGK2 PHAF1 PHB1 PHB2 PI4K2A PI4KB PINK1 PIP4K2C PKM PLSCR1 PPARGC1A PPTC7 PRKAA1 PRPF8 PTEN PTRH2 RAB7A RB1CC1 RHOT1 RIMOC1 RNF31 RNF41 RPL12 RPL18 RPS27A RPS3 RPS5 SAMM50 SDHA SESN2 SIAH3 SIRT1 SIRT3 SKP1 SLC25A24 SLC25A4 SLC25A5 SNCA SNX2 SNX30 SPATA18 SPATA33 SQSTM1 SRC SREBF1 SREBF2 SRSF4 STEAP3 STK4 STOM STOML2 STT3B STUB1 STX10 SUCLA2 TAFAZZIN TARDBP TBC1D15 TBC1D5 TBK1 TDRKH TFEB TFRC TIGAR TIMM23 TIMM44 TOM1 TOMM20 TOMM22 TOMM40 TOMM5 TOMM6 TOMM7 TOMM70 TP53 TRAP1 TRIM27 TSC2 TSG101 TSPO TUBB TUBB4B TUFM UBA1 UBA52 UBB UBC UBE2A UBE2D2 UBE2D3 UBE2L3 UBE2N UBE2V1 UBXN1 UBXN6 ULK1 ULK2 UQCRC1 UQCRC2 USP15 USP30 USP35 USP36 USP8 VAPA VCP VDAC1 VDAC2 VDAC3 VIM VPS13C VPS13D VPS35 WDR26 WIPI1 WIPI2 YWHAZ
